Paper: PMC6872445
Source: Rummagene, which extracts columns of genes from supplementary tables. Genes are given as human symbols even where the study used another organism, and not in the table's order.

Column: gutjnl-2018-317571supp004.xlsx-The_mucus_proteome_of_the_ileum-Unnamed_8
Genes (1344): ERLIN2, WARS1, SEC31A, DPEP1, CTNNA1, PSMC4, RYR2, SCAMP2, H2BC5, GLOD4, CES2, DES, APOD, ALDH7A1, EIF3M, NUCB1, TRIOBP, IVD, RPL30, CA1, SDC1, ATP2B1, PSMD6, FABP6, CD63, H1-10, ANO10, H2BC14, HNRNPK, PFKL, ANXA1, PSMC6, H2AC21, LUC7L2, SNRNP70, CASP3, AFM, COA3, ACIN1, EMC2, SHMT2, MT-CO2, PSMC3, IQGAP2, DSTN, PLA2G2A, SLC6A19, MYO1A, SEC61B, CORO1B, RAB7A, CDHR2, VCP, KHSRP, RPL12, NIT1, CASP1, MYO1C, LEMD2, PARK7, CPNE3, HSPA4, XDH, SFN, CPT1A, MRPL24, TAGLN, SND1, EEF2, ENPEP, ITIH4, PDXK, ATP6V1G1, RPL31, OSBP, GMFG, RPL19, CLYBL, CTSD, DPYSL3, RPL27, AP1B1, SMARCC2, ABCG2, DCTN2, GOT2, PTRHD1, ARPC3, TECR, EPB41L3, GNG12, CBR3, IDH1, PSMA7, UQCRC1, PMPCA, OLA1, PML, CTSG, CKMT1A, RPL4, CPO, CPQ, FLNA, EHHADH, PGM3, DHRS4, CKB, GSTK1, HNRNPH3, ENTPD5, PRDX4, HCLS1, KRT1, ALDOA, SMIM24, MAPK1, NAP1L4, ATP12A, APOA2, VPS35, MIF, CMC1, ETHE1, GSTP1, TBCA, DNAJB11, HSD17B2, CCT4, TTC1, HDHD3, RALY, RPL37, TMOD3, SLC25A5, NDUFA2, CEACAM5, REEP6, CPS1, NNT, ALDH1B1, TJP3, ABHD14B, B2M, QDPR, DDC, PGM2, FH, RPL7A, RPL13A, ACADVL, HADHA, PKLR, HSPA9, ARHGDIB, HNRNPA0, CAST, H1-0, GOLIM4, ANXA7, ATP5F1A, KRT5, RPS3, DMBT1, HSPD1, ANPEP, NDUFS5, PSMD3, LDHB, CORO2A, UBA1, TPM3, RPL24, SEPTIN7, XPNPEP1, SERPINA3, HRG, ATP2A3, GSR, STRAP, FAM162A, CR2, EIF2S1, APCS, ALDH9A1, SF1, PRDX5, ANXA5, EPG5, TSPAN8, CYC1, FTL, NDUFB10, CALR, ADH1B, PPIA, ABI1, WASF2, TMPO, CAND1, FABP1, NOLC1, MTHFD1, TAPBP, EIF5, RPS20, ARHGDIA, AKR1A1, PFKP, CDH1, ADRM1, GMFB, RPS12, DECR1, CACYBP, LRRC59, ETFB, ATP6V1A, PPP2R1A, PPA2, MYO1D, RPL8, STK24, HMGCS2, GLS, ARPC4, EIF3G, TPI1, RAB14, CUBN, RPL38, FKBP2, S100A11, FKBP1A, PSMD2, RPS15A, OPA1, COG3, S100A6, SLC25A3, OAT, VPS4A, GPD2, TMED10, FABP5, ITIH2, ACO2, PFN1, HBA1, EIF3A, ATP1B3, ACTN4, ANP32A, CIAO2A, NDUFS6, OLFM4, ANXA11, COX6C, CORO1C, PNP, RAB5C, NUCB2, APOC3, AKR7A3, CAPG, YBX1, VAT1, HIBADH, ACTR3, RPL21, KRT4, CLTB, HNRNPH2, HKDC1, MPST, KIAA2013, POR, SF3A3, EPB41, MISP, DHRS7, KRT14, KRT19, ACAT2, RANBP1, PKP2, RACK1, MRRF, CLTA, MAOA, ECH1, SLC25A11, MAP4, ATP6V1E1, NIPSNAP1, KRT18, CHCHD3, PDXP, GPI, ACSF3, RPS11, APEH, MRPL11, SNRPD3, PDIA3, ACAA1, SEPTIN6, H3-3A, PPP1CC, ACTG1, MAT2A, HSPA8, UQCRH, SRSF3, SNX12, PSMA4, PCCA, NONO, ATAD3A, TMSB10, CAD, RUVBL2, RPSA, RPL9, ATP5F1D, YWHAH, HIGD1A, DNPEP, MAOB, DPP3, FLOT1, MYO6, SEC24C, SRSF1, PLCB3, CCT7, SERPINB1, PRDX6, AK2, DBNL, COLGALT1, ENO2, GNB3, EIF4A3, SSR1, GRHPR, NLRP6, TXNDC17, LAMP2, SUGT1, SPTAN1, ALDH18A1, ESD, RAB8A, ARPC5, CA2, RBBP4, A1BG, HPX, EIF2S2, STOML2, ATP5PO, UBE2L3, RPS19, DEK, ATP5PF, PDIA4, SUCLG1, HECTD3, PDIA6, CRIP1, SRSF2, TMEM120A, VIM, PUF60, MVP, PRSS2, H4C1, GSS, MGAM, LUM, PTGR3, OTC, ALAD, FBP1, GPD1, NDUFB4, ASL, COX4I1, NAPA, UQCRC2, C1QC, CAPRIN1, PSMB10, COPB1, PGRMC1, UFL1, KRT8, NANS, RPS7, KTN1, PSMD5, DYNC1I2, ENDOD1, SAMHD1, TIMM44, HIBCH, HLA-DRA, SRSF4, S100A16, P4HB, GANAB, CSTF2, HMGB2, FDX1, CHTOP, NAMPT, RUVBL1, PGRMC2, PPM1G, DHRS11, RPL13, PTGR1, GATD3, SNRPD1, RPL18A, FTH1, LMNB2, NAP1L1, CFB, PKP3, TAX1BP3, KRT16, ACTN1, PHLDB2, RPS14, HPGD, SRP14, THRAP3, DNPH1, RTN4, INTS14, PSMC5, HNRNPR, DPYSL2, RPL36, GPT, RPS6, RBP4, CLC, BDH1, GDA, EPHX2, DSG2, ANKS4B, AGMAT, CAPZA1, RPS4X, UQCRB, APOA1, TXNDC5, MUC2, LRPPRC, CORO1A, CPPED1, KNG1, MMUT, ATAD3B, MACF1, PSME1, NCSTN, SEPTIN9, RPL15, NDUFA8, CDHR5, SNRPG, APOB, SNU13, SYNCRIP, HDDC3, MTPN, RPL35A, FAHD2A, EHD4, LGALS4, STX12, USP5, CHMP4B, MYDGF, PITPNA, GLOD5, EFHD2, HNRNPD, SLC25A13, KPNB1, CFL1, SERPINB6, CTNND1, PHB2, GLRX, ACLY, UGP2, PEPD, CHMP1B, FARSB, SNAP23, F2, LMAN1, AHCY, FGG, NDUFB6, OSTF1, PRPF19, ATP6V1D, DSP, PPP1CB, FUBP1, LCP1, EIF3H, MRPL18, MTDH, BDH2, CANX, KIF5B, LGALS3BP, RRBP1, LSM4, APOH, NOP56, HSPA5, PAICS, PSMB4, FGA, TFRC, DIAPH1, DDX1, PEBP1, EIF4H, FXYD3, LAP3, ACAT1, APRT, CDC42, ATP5IF1, EPRS1, MAT2B, OGDH, UGDH, ACAP1, ILF3, GOLGA4, ERP44, MCCC1, BKGD, RPL23A, RHOG, PNPT1, RPS5, UGGT1, GSTA2, PPP1R7, TLN1, ETFDH, PTBP1, IL16, COX5A, CAPZB, ABHD11, FAM3C, A2M, DLD, TOLLIP, PAFAH1B3, H2BC26, PLEC, CRYZ, SDF2L1, PRDX1, PGLS, CCT3, SEC22B, PSMD11, KRT33B, CDH17, ARCN1, ACO1, FAM3D, STX7, VAMP8, PPA1, C1QBP, TXNL1, PSMA6, MRPS22, SPCS2, SUB1, SRSF6, GMDS, NDUFS4, PTGES2, APPL1, MIX23, HINT1, NUMA1, HSPA1A, TGM2, SNX3, SUPT16H, GSN, MYH11, VIL1, YWHAE, FABP2, H1-3, LASP1, PRDX2, MYO18A, RPS18, RAB6A, TJP2, CLCA4, PCK1, FDXR, TTN, MYH9, CD2AP, HNRNPA3, CCT2, STIP1, NASP, RAB21, SPTBN1, SQOR, U2AF2, TIMM50, DUT, PGM1, PRKAR2A, PRDX3, KRT6A, CD47, SNX2, LPP, LDHA, MACROH2A1, HMGN4, RCN1, CLPP, RHOA, PARP1, GMPPB, YWHAZ, EIF6, ANK1, MAPRE1, CAPZA2, SLIRP, C3, ELAPOR1, HNRNPUL1, PTPN6, NDUFV1, LMNB1, EEA1, HBD, YWHAG, H2AX, SEC13, CALML5, PYGB, GC, SIGLEC16, ALDH16A1, HNRNPA2B1, KRT36, DNAJA1, LGALS1, AKR7L, SRSF9, SOD1, SRI, AKR1B10, RPL6, ITGB1, ARG2, ATP1A1, ALDOB, VAPB, LGALS3, ACE, MME, VILL, SUMF2, RNPEP, KCNJ13, RCC2, DEFA5, H2BC13, S100A9, SLC25A24, MARCKSL1, RPL14, LTA4H, RPS25, ALB, HAGH, HLA-B, ATP5ME, CYBRD1, XPNPEP2, PDHB, RPL28, EIF4A1, AFG3L2, GFPT1, CLDN3, RPL23, ATP5MG, PA2G4, CD5L, FKBP4, SH3BGRL, ANXA4, NUCLEOLIN, MSN, SI, PSMD7, SGTA, APPL2, GDI1, TMSB4X, EEF1B2, PRG3, IMMT, IDH3G, BAX, HEBP1, RPS2, TOP1, TPM4, CDC37, HNRNPU, RNPS1, ACY1, VASP, HNRNPH1, MDH1, LMO7, ACE2, CCAR2, LIMA1, CD151, GNAI2, ECI2, UBE2V2, CYB5A, DCTN1, EPX, ACSF2, TAGLN2, ATP5PB, ATP5F1C, LTF, CALM1, KHDRBS1, SCO1, PSMB1, AKR7A2, AIMP2, HMGCL, SYNGR2, APEX1, BCAP31, PDLIM1, ACADM, PRPF40A, YWHAB, EIF3I, COPA, PLS1, NDRG1, CAPN2, MGST2, AIMP1, ATP5PD, HINT2, ACTB, EHD1, H2BC17, PABPN1, SERPINA1, KRT6C, HP1BP3, LHPP, ALDH1A1, DSC2, MYO7B, DHX9, DEFA6, TCERG1, RPL17, GFUS, CRYL1, RPS3A, PSMC2, DAZAP1, CHDH, VTA1, TMED4, DCXR, PMM2, AARS2, BSG, SSR3, GNS, FLNB, ANXA6, GALK1, TTR, ABCB1, AIFM1, EPPK1, IDH3A, TFF2, CCT6A, TIMCC, ERO1A, KLC4, RPS27, TMED9, AMBP, UBE2V1, CBR1, PTMA, CAPNS1, PAPSS2, GLYCTK, H1-5, COX6B1, GP2, EIF3C, JUP, TAP1, SNRPD2, CPSF6, RPRD1B, SUCLA2, NDUFV2, GRB2, TPD52L2, S100A4, UCHL3, MOGAT2, SAP18, GRPEL1, HNRNPAB, COPG1, TFG, SULT1B1, APC2, APOE, TTC38, DIABLO, SMC3, IARS2, DDAH2, YWHAQ, FAHD1, PDCD5, RPS8, RPL36AL, CCDC47, GSTO1, KRT10, GNA11, HSD17B8, IFI30, NADK2, TWF1, ETFA, FBL, H1-2, BASP1, ST6GALNAC1, NAPRT, RPS10, CD9, EML4, VTN, RAB2A, COPS5, FLII, TSTD1, ALDOC, FARSA, ARPC5L, GOLGB1, SCIN, HSPH1, H2BC15, TUFM, C1QB, GOT1, LUZP1, RAB10, SPTA1, VDAC3, CKAP4, GLG1, TRA2B, CAT, TCP1, RPS23, SLC15A1, PC, PSPC1, RPL34, NSF, HSPB1, RPL7, IMPA1, FKBP3, NDUFA7, RAN, BLVRB, C19orf33, ERH, SLC5A1, LONP1, ACSS1, SMC1A, JCHAIN, HNRNPF, RPN2, WDR1, KRT20, PRKCSH, HMGA1, HYOU1, CBX3, AHNAK, TYMP, TKT, PIKFYVE, ALDH2, PPP1R12A, VDAC2, XRCC5, NDUFA10, RNASE3, PKM, SNRPE, ACSL5, MYL9, PCCB, MESD, PSMC1, ACTR2, COPB2, SRRT, SERPINH1, RHOC, AK3, SNX5, HTATIP2, DLAT, EPCAM, TRAP1, RARRES1, SUCLG2, DPP4, IFI16, ANP32B, EEF1D, SPR, EFTUD2, AIP, HNRNPDL, ACTR1A, RPL35, ACOX1, EIF3B, MDH2, KGD4, MRPL12, CAP1, MPDU1, NUDC, MRPL19, HMGN2, BOLA2, HSD17B10, TMEM109, MTAP, POF1B, PSMB9, ATP2A2, CTNNB1, CHMP2A, NPM1, LMBRD1, FAM3B, CP, STOM, TPD52, MAP7, CSE1L, RPL10A, H1-4, ALPI, KHK, HSDL2, FGB, TKFC, KARS1, CUTA, TES, NDUFA5, SERBP1, MAP2K2, PDXDC1, MATR3, PSAP, SAMM50, NDUFS3, TOMM70, LAMP1, RPA3, GALE, KRT9, NUDT9, GCG, CMBL, GRSF1, ITLN1, MRPL46, SLK, PSMB6, DDX5, SEC23A, TRIM25, RPS15, H2BC18, BCAS1, LRRC47, DDOST, PPP1CA, SFPQ, RPS21, OCIAD2, RPL5, HNRNPM, USH1C, FAM151A, CCT8, FMOD, RBM25, IDH3B, GNB1, CTSS, CFH, S100A8, PHPT1, ALDH6A1, PSMA1, SDHA, AZGP1, SRRM1, RPL11, ASS1, CALML4, HP, SLC25A1, PCK2, CHMP1A, PLPBP, PDHX, PDHA1, COPZ1, PLIN3, AKR1D1, ENO1, IDH2, CGN, ATIC, RPS9, TPM1, SET, PURA, IST1, TPM2, DDRGK1, GPA33, PRODH, PCBD1, CAPN1, SFXN1, HADHB, PSMA5, ITGB4, ECHDC2, HNRNPA1, PTPRC, EEF1E1, PGD, HSP90B1, STXBP2, RNH1, CYCS, NDUFS7, HCFC1, PPL, MTCH2, MCCC2, NACA, ZNF326, MUC13, ALYREF, ACAA2, PBLD, CLCA1, PPP6C, NDUFS8, PSMA3, RBM47, COX5B, SEC24D, IL18, ATP5F1B, CNDP2, HTRA2, HSD17B4, KRT2, NDUFA12, SLC4A1, PRKAR1A, SEC62, GAPDH, CCS, CEACAM1, PDCD6IP, SERPINC1, HBB, RALB, ANXA3, TPP1, RBP2, LSP1, RAB1A, ZG16, CRAT, CD44, REG1A, ECI1, GALM, USO1, PSMB8, UQCRQ, TCHH, CNBP, CROCC, LMNA, PCNA, AGR3, LSM5, TALDO1, COQ8A, RPN1, C4BPA, VPS4B, ALOX5AP, CISD1, RTCB, MYL6, HDGF, CARMIL1, MAPK3, ACP1, MARCKS, CLU, GART, PTGES3, SCFD1, PSMA2, VAPA, RPL32, ATP1B1, MEP1A, SORD, ADIRF, DBI, ACADS, EEF1G, MANF, DLST, PCBP1, RPL3, PIGR, SH3BGRL3, YARS1, H2BC9, CHGA, NAALADL1, MYO15B, CLTC, RARS1, PSMD4, BPHL, MPP1, MRPS23, KLK1, ALDH5A1, CACNA1D, NDUFB7, CST3, ERP29, CLDN7, XRCC6, ITGA3, LAD1, G6PD, DDX17, OXCT1, HRNR, TBL2, ATP6V1B2, SAE1, RPS28, SH3GL1, IFI35, CCDC33, ADH5, PPIB, RBM39, HSP90AA1, TXNDC12, NBPF20, VCL, KRT13, GDI2, ESPN, NEDD8, PHB1, RPL27A, SSB, CPNE1, CMAS, HLA-DRB5, MEP1B, FN1, AARS1, FCGBP, S100A10, SSBP1, CPT2, RPL22, EPS8L2, ECHS1, CTSZ, TXN, CARS1, VDAC1, TRIM28, HNRNPUL2, RPLP2, GSTA1, ITGA6, AUH, MYH14, EZR, EPS8L3, SPINK4, TFAM, RPS24, AHSG, NHERF1, SDHB, DDAH1, SF3B2, RPS13, ERAP1, DHX15, SELENBP1, PSME2, ARPC2, TPR, H2AC6, NARS1, CMPK1, SHMT1, SF3B3, HADH, PPCS, SH3BP1, TST, APOA4, NSFL1C, LYZ, S100A14, MCM4, SOD2, BPNT1, LRRFIP1, NIPSNAP2, RPL29, CS, ARPC1B, ILF2, AGR2, DYNC1H1, SCP2, ME2, DNAJA2, HNRNPL, RALA, RPL18, MTTP, CNPY2, PGK1, PSMD1, CLIC1, HLA-A, TF, IQGAP1, GLO1, LETM1, OPLAH, MLEC, ARGLU1, HSPE1, NDUFS1, RPS16, APMAP, COTL1, HDLBP, CCT5, SLC2A2, GSDMB, MTHFS, ANXA13, COQ9, CLIC5, NES, TSG101

Column: gutjnl-2018-317571supp003.xlsx-Sheet1-Unnamed_6
Genes (1020): LRRC59, HIBADH, HIBCH, TKT, GOT2, ABI1, GP2, UGDH, GOLM1, VAPA, RPL29, CCT7, CKAP4, RPS24, PSME1, RALY, MRPL44, POLR1C, GLOD4, LRG1, P4HB, MCCC2, PDLIM1, DAZAP1, IST1, RPL28, CNDP2, MRPL23, PCBP1, CTNNA1, MAN2B1, SLC1A5, VDAC2, HSP90AB1, RBBP4, HADH, RPS28, ILF3, NDUFA8, PGP, NACA, GPA33, CCT6A, MAP4, NDUFS5, FKBP4, CTTN, IDH3B, LMNB1, GALK1, HBB, FKBP1A, YWHAH, FABP1, LYPLAL1, VCP, SPTAN1, ENSA, HMGN4, SLC25A11, EIF2S1, HSD11B2, ATP6V1B2, NDUFB9, CNBP, PDHA1, OXCT1, HYOU1, TRIM25, ARPC5, VPS35, FXYD3, ACADM, SELENBP1, MYH14, ALB, SUGT1, RANBP1, FTH1, IMPA1, COX5A, MRPS28, RPL35, DSC2, DBNL, TMOD3, HDGFL2, ACTG1, CTSS, ABCC3, CKMT1A, ARHGDIA, EIF3A, IMPDH2, S100A16, CEACAM5, HP, ETHE1, TBCA, APRT, GNS, CAT, CRYM, CUTA, ABCB1, SF1, CLYBL, RPL7A, MVP, FLNC, PMM2, IRF2BP2, PHB2, ARPC1B, ANXA4, CD177, HINT1, DMBT1, GSR, RNASE3, EML4, A2M, MISP, CS, AKR1A1, NNT, LAP3, DPYSL2, TUBB4B, HBD, SRSF6, RTCB, SLC12A2, EFHD2, PPIB, LRRC47, ACO2, WDR1, SARNP, ANXA11, COPG1, RPL13A, KPNB1, RPL24, LLGL2, CFL1, DCTN1, ACAA1, DYNC1H1, NPM1, HNRNPA3, LSM3, PSMA5, GPD2, COA4, CORO1A, MCM3, S100P, HEXB, RAB5C, DLAT, PRDX2, NAP1L1, PRR15, PSMC6, YWHAG, ACBD3, MAOA, ANXA3, C19orf33, MAPK3, SUB1, LAMTOR2, RPSA, PNN, IL18, ACADS, CTSG, SERPINA1, TGM2, YWHAZ, NAP1L4, LMO7, HSPB1, HSP90B1, USO1, RPL30, PGRMC2, COPA, RPL23A, SFPQ, SCFD1, RPL31, RPN1, S100A10, SNRPF, MUC2, TPD52, SRSF3, ATP2A3, DHX9, UBA1, TAP1, PPP1R1B, CD2AP, PCCB, MRPL49, PFKL, SCO1, SEC22B, CROCC, RPL32, CAST, HSDL2, RPL36, SLC2A6, RPLP1, PLIN3, YWHAE, MTDH, MUC13, PKM, APEH, ITGB1, SLC26A2, MRPL18, FBP1, SLC25A5, ARFIP1, HLA-A, ARPC4, ABHD11, HIGD1A, KARS1, ADRM1, MAT2A, RPL17, TWF2, RPL5, CAPZB, AK2, RPL18A, MDH2, KRT18, ANPEP, HP1BP3, KHDRBS1, CANX, DYNC1LI2, EEA1, NDUFB1, CDC37, MYL6, CAPG, SCAMP2, TJP2, ACTR2, ATP5F1A, HNRNPK, COL6A3, F2, RPL15, STMN1, HNRNPC, RPS4X, TIMM8A, AIMP1, TOMM70, PYM1, MCCC1, ALDH2, TPM3, RPL26, RNH1, MAPRE1, MACROH2A1, PDIA4, EIF3C, DLD, NDUFS1, TPR, ACTBL2, RPL7, TSTD1, LRRFIP1, COPB1, PSMA1, MRPL14, PDIA6, CGN, SRRM1, COG3, EEF1B2, CEACAM7, ETFA, NAA38, CCT4, VPS4A, HNRNPR, SON, PCYT1A, CHGA, TXN, SDF4, RBBP7, NDRG1, COL6A1, ASS1, FKBP3, PPA2, GATD3, PSMC2, PRKAR1A, COL1A2, A1BG, ATP5PB, EEF2, RPL38, CNPY2, TWF1, BCAP31, NONO, EPPK1, HNRNPH3, SFXN1, CTNND1, KRT19, ETFDH, ATP2B1, TRA2B, RPL23, IDH2, RAB7A, DCTN2, PIP4K2A, EIF3H, MAP7, RPL11, LASP1, UQCRH, LSP1, RPL9, H2BC14, MAPK1, PLS1, LIMA1, ALYREF, RPS9, RPS2, MYL9, MRPL11, SNAP23, TCEA1, MDH1, SF3A1, TMEM50A, SRSF2, CLTB, MRPL13, MRPL4, PSMD4, CACYBP, ACAT1, HSP90AA1, PLEC, PKP2, PSMB7, CALM1, CNN1, LUC7L2, PURB, RPS16, IDH1, TMSB4X, NPM3, CRYZ, DCD, PDHX, RPS19, MARCKS, TPM4, SRSF11, EZR, ANXA5, FLNB, AGR3, SSBP1, NDUFA12, ALDH6A1, CHMP2B, AOC3, VDAC3, SRP14, KGD4, MT-CO2, WARS1, COL4A2, APPL2, MYO15B, RPL22, MTHFD1, ANXA1, IVD, PRKAR2A, DCN, CLCA1, H2BC18, DNAJB1, H4C1, GSTP1, MIF, HSPH1, LUM, ERP44, GMFG, SF3A3, EIF5, PPIF, DKC1, TAGLN2, AGR2, H1-4, DECR1, ATP5IF1, LSM12, FCGBP, ATP5F1B, GFPT1, ATP1B1, HSD17B4, MYO1A, RPS14, DBI, GNB1, YWHAB, CAPZA1, NDUFA2, H1-2, STIP1, NHERF1, CTNNB1, NSF, DES, CHMP6, COL1A1, PPIA, SLMAP, NDUFS3, PTMA, MRPS31, PSMC3, NCSTN, RPL12, PYGB, ATP1B3, FUBP1, PCK2, PSPC1, TRMT112, PSMD6, HARS1, HNRNPD, ATP6V1E1, ITGB6, MCAM, ITLN1, CAP1, EDF1, HNRNPA2B1, GADD45GIP1, RPS8, LAMC1, RPL13, SERBP1, ATP6V1A, GPT, FABP5, RPL3, SPCS2, H2BC13, TST, ERP29, EPX, ACOT13, RPL18, SH3KBP1, OCIAD1, LUZP1, ATP5PF, GMFB, TFAM, DEK, NUMA1, THRAP3, YWHAQ, DHRS4, LDHD, RPL19, H2AC6, PSME2, RTN4, PDHB, MEP1A, HK2, ETFB, PPA1, NDUFS6, CCT8, EIF4H, SNX5, CHMP5, FAM3D, TOP1, MRPL15, CLDN3, YIPF2, POLDIP3, BTF3, HLA-B, TRAP1, C15orf61, HSPD1, F13A1, EXOSC4, RPL21, TGOLN2, RPS3, PAICS, SHTN1, ATP5F1C, GNG12, FLII, PA2G4, HSPA4, PGD, ANP32A, ALDOC, UQCRC1, MRPS23, VCL, RPLP2, DSP, CHD4, CAVIN1, RPL4, SLC25A3, COQ8A, SDHA, TAX1BP3, THUMPD1, ECI1, RBM8A, CLCA4, SHMT2, RAB14, PDIA3, ATP5PD, RPS20, SNW1, ANXA7, LMNB2, PDCD6IP, MUC12, UGP2, ATP5PO, CAVIN2, CPT1A, PARP1, ANXA13, LGALS3, CHMP1A, CFH, MBNL1, HSPA9, EPS8L3, FARSB, SFN, ITGB4, SBDS, MYDGF, CPPED1, SPTBN1, PCMT1, LGALS3BP, CBR1, NUCB1, HSPA5, HMGCS2, EPB41, TSPAN1, PARK7, PSMA7, PRKCSH, CAPN1, S100A6, SPTA1, PRDX5, VSIG2, PLP2, HMGA1, VDAC1, HMGB2, PRPF19, TOLLIP, MTCH2, LAD1, ATAD3A, PSMC4, CALD1, ZNF326, CMPK1, RPL6, EIF3B, PRDX1, FAHD1, SCP2, NUCLEOLIN, RPS11, BLVRB, NDUFA7, PEBP1, KIF5B, PACSIN2, UBTF, SLC26A3, SUCLG2, ATP6V1G1, CDH1, G3BP1, COTL1, MPST, UBE2V2, CORO1B, ECH1, CHCHD3, CEACAM1, LRRFIP2, ACOX1, ARPC3, PFDN2, MUC5B, DYNC1I2, CLC, UQCRC2, TF, MIX23, STOML2, KLC4, CD99, TPPP3, HDGF, YBX1, ARPC2, HMGN1, DNPH1, QDPR, UQCRB, IFI35, PIGR, RPL8, ALDOA, MSN, NDUFA5, SLIRP, HDDC3, TUFM, HADHA, FH, RPS25, CLINT1, NANS, ACAA2, LDHA, TPI1, AIFM1, H1-5, CMAS, APOA4, ALDH1A1, FBN1, PRDX3, ACSL5, PABPN1, H1-0, HNRNPF, VAPB, EIF3J, IDH3A, S100A14, LMNA, TLN1, EIF3I, COXFA4L3, CALR, LAMB2, CDC42, COA3, CD9, SYNGR2, H1-10, LIN7C, FLNA, SUMF2, NOLC1, RPS5, HNRNPU, FYCO1, BCAS1, COL6A2, PPP1R11, JPT1, POF1B, HNRNPAB, HBG2, TXNDC5, SH3BGRL3, LETM1, NUCKS1, GDI2, RAB21, ANXA6, CPT2, SRI, ALDH9A1, TAGLN, HNRNPM, UBE2V1, CLTC, CLIC1, BASP1, DDAH1, TXNL1, MRPS22, QTRT1, ERLIN2, SMC1A, DMD, GOLIM4, MYH9, CLTA, TMED9, TPM1, RPS13, HSPA1A, CDH17, STX7, SNRPD2, NDUFB10, TFRC, CYCS, CC2D1A, NDUFV1, SRSF1, CA1, CCT3, NDUFS4, KRT20, CHMP2A, HSPA2, C1QBP, ADH5, LRPPRC, UBE2K, COX4I1, SUCLG1, SRRM2, PCSK1N, GOT1, AHNAK, CMC1, ATP1A1, SNRPE, GSS, HDDC2, MUC4, DCTN3, COX5B, RAB2A, EPB41L3, GOLGB1, FAM120A, ACAT2, BSG, COX6B1, ERH, HSPA8, MPO, BPHL, COX6C, PPP1CA, PAXX, GLG1, EIF2S2, ATP5F1D, FABP2, VTA1, ALDH3A2, ARCN1, IMMT, ECHS1, NAPRT, COPS3, ATIC, CNOT12, CES2, EPCAM, ELAVL1, ARHGDIB, SND1, SET, ANKS4B, PML, MYO1C, AHCY, ACTN4, CCT5, BANF1, CLU, EEF1D, EIF4A3, DCTPP1, GAPDH, XRCC5, ADPRS, S100A11, HMGB3, PRDX6, LSR, LARP1, PDCD4, RPL35A, COMMD10, HINT2, SLC25A24, RPS12, LAMP1, S100A9, LCP1, PHB1, SAFB, PSMA2, ACIN1, PGK1, PSMD11, AKR7A2, NDUFV2, ENDOD1, SERPINH1, AIP, TPD52L2, EIF3M, CAPZA2, UBE2I, SEC61B, ARPC5L, NSFL1C, PTMS, DHRS11, KTN1, VASP, PTBP1, FARSA, TMSB10, IQGAP1, JUP, SPTB, TFG, GANAB, PFDN1, SF3B2, FGG, RPL14, TALDO1, VARS1, ADD1, SCIN, MTPN, RRBP1, SEPHS1, MYH11, SYNCRIP, TIMM44, TYMP, MRPS33, SLC25A13, SSR3, CPSF6, MLEC, SRP9, DSTN, CKB, CAPRIN1, CLPTM1, SST, VIM, HSPE1, FGB, RNASE2, CALML5, ATP12A, APOBR, MAT2B, EXOSC3, MARCKSL1, MTHFS, JCHAIN, SSRP1, KLK1, HCFC1, RPS6, RPL27A, LGALS4, FLOT2, PCCA, LGALS1, CHMP4B, RAB10, NDUFB6, EPB41L2, RBM47, RAN, SULT1B1, ATP5ME, SQOR, HADHB, HDLBP, ACTN1, MAPK1IP1L, RPL10A, DDAH2, ZG16, EPRS1, SDHB, SORBS1, KHSRP, SNRPD3, TCOF1, HBA1, HNRNPL, VAMP3, LSM5, U2AF2, APOH, MRPL2, ALDH1B1, BCLAF1, GC, PSMA6, RANGAP1, DCXR, ENO1, HSD17B8, C3, FLOT1, VIL1, RPS23, AK3, RPS3A, TMED10, SOD1, HNRNPH1, EEF1E1, EMILIN1, TMEM109, HSD17B10, CTSZ, FKBP2, ACADVL, PPP1CB, RPS18, HSPG2, WASF2, DLST, CA2, ACSF2, FGA, MYO1D, TTN, CCT2, GSN, HNRNPUL2, TMEM258, CORO1C, EIF6, RPS7, APOA1, ARSA, SLC4A1, APOC3, PFN1, ITGA6, AKR1B10, TIMCC, GRPEL1, TRIM28, GSTK1, CTSD, SLC39A14, TOMM20, PDCD5, SEC24B, RPS21, GOLGA2, CBX3, CCDC174, FTL, TJP3, LDHB, MYO6, BLOC1S2, LTF, MRPL12, DSG2, H1-3, RPL34, SLTM, NDUFB4, FAM162A, ACTR3, TIMM13

Column: gutjnl-2018-317571supp002.xlsx-Sheet1-Unnamed_8
Genes (795): EIF4H, SPTAN1, CORO1C, SUCLG2, HSP90AB1, SCP2, MRPL11, S100A6, MAT2A, FKBP4, RPL17, HMGA1, GFPT1, GOLM1, H1-0, RPL8, ACO2, CTNNB1, HNRNPAB, ACTN1, RPL11, EPPK1, NAP1L1, TMSB4X, SERBP1, APOA1, ILF3, CAPRIN1, PRR15, SCIN, VTA1, GNB1, FGG, DECR1, PSMA5, GOLGA2, ATP5PB, PSMA1, PSMC2, RAN, CCT6A, ACTR2, ATP1B1, RPL13, PDIA3, MAT2B, AGR3, SF3B2, ARFIP1, MDH1, LMNB1, RPL26, SEPTIN7, CACYBP, CDH17, ACADM, PPIA, HNRNPM, RPN1, UGDH, RPS14, DPYSL2, RAB10, NDUFB10, S100A16, HSPA9, VASP, APOBR, PACSIN2, NAPRT, CLINT1, CHMP4B, RPS6, GSTP1, YWHAH, CLTA, ARCN1, HNRNPA3, SLC25A24, FGA, SRSF3, FCGBP, ATP1A1, APPL2, VPS35, TMSB10, HYOU1, CHCHD3, LCP1, HSPD1, ALB, CMPK1, IMMT, PTMS, BLVRB, LETM1, MYH9, FARSA, PDHX, RANGAP1, EPCAM, PDHA1, ACSL5, TOMM20, HLA-A, LGALS3, BSG, HSD17B10, HSPA4, TXNDC5, RPS3A, TLN1, ECH1, CMAS, CAPG, HNRNPA2B1, NNT, CEACAM1, TPM4, EIF3C, ITLN1, KRT20, NPM3, APRT, RPL6, TRIM25, EIF2S1, HBD, LRPPRC, TJP2, SHTN1, RALY, VAMP3, RPL31, RPS9, ANXA4, FXYD3, MRPL15, SLC2A6, TBCA, NDUFV1, TYMP, HBA1, DHRS4, ADD1, CHGA, RPS19, CS, PDIA6, SPTBN1, EFHD2, A2M, CBX3, SEC22B, CA1, TTN, GPA33, S100A9, RPL27A, HSD11B2, STOML2, ATP5PO, GANAB, FH, RPL3, ATP6V1G1, ITGA6, MUC13, CALR, RPS8, DEK, CTSS, APEH, PLEC, PA2G4, NDUFS3, ECI1, GSTK1, DLD, MYL6, SLC25A11, VIL1, KRT19, HSPB1, ATP12A, COL6A1, LLGL2, CKMT1A, UBA1, CKB, SYNCRIP, ITGB6, RBBP4, RPL10A, TRIM28, TKT, CCT5, GOT1, EDF1, TPPP3, CDH1, AIMP1, PRKAR1A, TOP1, ERLIN2, RPS18, SH3BGRL3, LSM5, CHMP5, COTL1, SON, ALDH1A1, PCCA, COPA, ACAA1, TMED10, HDDC3, SSBP1, LRRC59, PRDX5, YBX1, PSME1, VAPA, TGOLN2, RPL18, ANXA5, LUC7L2, PTBP1, HSPA1A, ACADS, RPL28, DNAJB1, TMOD3, SDHB, NSF, HSP90B1, TIMCC, SLIRP, MARCKSL1, ETFDH, EPB41L3, C1QBP, GNG12, KHDRBS1, MCCC1, CAPZB, CLPTM1, HSD17B8, CLU, UQCRC2, STIP1, NUMA1, MUC2, P4HB, MLEC, VDAC2, SRP14, SOD1, ANXA6, EXOSC3, ACIN1, YWHAG, SYNGR2, TPI1, RPS24, RPL19, KPNB1, TF, H1-2, PDIA4, CORO1B, ATP2A3, PRPF19, ITGB4, HMGB2, PRKCSH, ATP5F1A, GDI2, NAP1L4, RNH1, RPL4, NDUFA2, HLA-B, CNOT12, ARHGDIA, PRDX6, SRI, SUCLG1, CTNNA1, RPS16, DMBT1, ATP5F1B, MYO1D, HNRNPC, LDHA, DES, SERPINH1, RRBP1, CHD4, CEACAM5, AK3, ACAT1, PKP2, H1-5, YWHAB, HSDL2, EEA1, BCAP31, PHB1, SLC25A5, PSMC4, ETHE1, ACAA2, LIN7C, PFKL, MDH2, KHSRP, ATP6V1B2, CYCS, PFN1, RAB7A, SQOR, ATP6V1E1, ERH, CORO1A, SAFB, TST, PRDX2, RPL21, ATP2B1, RBM8A, RPS21, AKR1B10, CAPN1, RPS7, SFPQ, EEF1D, KIF5B, PAXX, CLTC, MISP, FABP1, UGP2, FLOT1, AHNAK, CNPY2, ANXA1, H2BC14, MIF, EIF6, H4C1, RPS25, COL1A2, OCIAD1, NSFL1C, CBR1, SRSF6, CLYBL, CAST, PSPC1, PCBP1, RPL23, NDUFV2, EEF2, PRDX1, TPM3, CALML5, VCP, ALDH1B1, HNRNPD, ACTN4, ELAVL1, MT-CO2, PHB2, RPSA, NDRG1, ANXA11, COL6A2, SARNP, VSIG2, HBB, SNRPD3, RPL7A, FBP1, RPL18A, JCHAIN, CAPZA1, GADD45GIP1, SRSF1, LASP1, HNRNPR, TAX1BP3, TPR, SPTB, DSP, GAPDH, COX6C, STX7, PSMA6, TWF1, MRPS23, F2, HSPA2, ALDH9A1, MRPL4, ATP5PF, RPL36, LSM3, SUB1, A1BG, HSD17B4, ADRM1, CAVIN1, RPLP2, ASS1, MPST, BTF3, GLOD4, LMNB2, ATP5F1D, NANS, GRPEL1, JPT1, PPA2, RPS20, FLNB, SF3A3, IQGAP1, SRRM2, PARP1, NDUFA7, RPS13, GATD3, TPD52, RAB2A, ARPC4, CPT2, HNRNPL, LIMA1, FKBP1A, MYH11, KLC4, NDUFA5, RPL15, RPL5, MRPL12, RPS2, IVD, SLTM, SNAP23, COX4I1, MRPS31, MACROH2A1, SNRPD2, EML4, CAP1, BCLAF1, BASP1, CNDP2, ATP5IF1, VIM, UQCRB, GSN, ACADVL, IFI35, CCT2, HSPE1, SND1, CA2, ALYREF, HP1BP3, YWHAZ, RANBP1, SERPINA1, COPG1, POF1B, MYO6, UBE2V2, CD2AP, ERP44, PCK2, DDAH2, MEP1A, TPD52L2, LRRFIP1, CLDN3, GMFB, TFRC, KRT18, ATP5PD, ABI1, HSPA5, ARHGDIB, ANXA13, TSTD1, DSG2, CUTA, TPM1, WARS1, CEACAM7, PPP1CA, RPL7, DCTN2, AK2, LDHB, CTNND1, CPPED1, ANP32A, RPL29, ZNF326, DBNL, LMNA, ATIC, RPL13A, TJP3, UQCRC1, GSS, TUFM, CPT1A, ETFA, C3, GOT2, NDUFB6, ENDOD1, MYDGF, EZR, ANXA3, ENO1, TXN, SLC25A3, CHMP1A, RPL32, S100A11, MARCKS, ATP5ME, DYNC1I2, NACA, MUC4, VAPB, ATP6V1A, CALM1, FTH1, KARS1, HNRNPF, PEBP1, SEPTIN9, CLCA1, SLC12A2, DBI, DYNC1LI2, AIFM1, FUBP1, NUCLEOLIN, PPP1R1B, SCFD1, SF1, CROCC, RPL34, PSMA7, ETFB, ATP5F1C, GPT, MYO1C, SLC26A2, OXCT1, DLST, RPL24, PIGR, HADH, SBDS, DCN, MVP, SFN, MTHFS, ATAD3A, KLK1, HNRNPUL2, NUCB1, CFL1, PARK7, TRAP1, MAPK3, VCL, EEF1E1, ANXA7, HNRNPK, LGALS1, ERP29, CKAP4, LRRC47, CES2, ACTBL2, H2BC13, PLIN3, FTL, MBNL1, TMEM109, FLII, SCAMP2, ITGB1, HDLBP, SUGT1, NDUFB4, H2AC6, XRCC5, PCCB, PRDX3, FABP5, TXNL1, DDAH1, ACTG1, SEC61B, HSP90AA1, PLP2, RPL9, HINT1, EIF3B, HSPG2, LAD1, HSPA8, IDH1, TFG, CANX, RPL23A, FAM162A, CLCA4, THRAP3, PKM, YWHAE, HIGD1A, RPS11, MSN, LGALS3BP, YWHAQ, PSMC3, CAPZA2, EIF3I, USO1, APOA4, APOH, ALDOA, LGALS4, SPCS2, KGD4, MUC5B, CCT3, CLIC1, PYGB, MTHFD1, NHERF1, BCAS1, SEPTIN11, IDH3B, COA3, WASF2, MUC12, MAP4, EIF3M, ADH5, TOMM70, HINT2, RPL12, ECHS1, AGR2, HADHA, CLTB, HIBCH, AKR1A1, MAOA, WDR1, THUMPD1, SDHA, PLS1, LAP3, SHMT2, KTN1, DLAT, SRSF2, IDH2, SNX5, COQ8A, CTSZ, DSTN, RNASE3, SCO1, ARPC3, PPIB, PTMA, RPL22, GOLIM4, PDLIM1, H1-10, PPA1, CAT, PAICS, RPS28, FGB, PPIF, COL6A3, UQCRH, QTRT1, FAM3D, CCT8, RPS5, CCT7, EPB41L2, NPM1, PRKAR2A, FKBP3, SSRP1, JUP, ZG16, SRSF11, VDAC1, LUM, NUCKS1, SLC26A3, RPLP1, HNRNPU, RPL35, PPP1CB, EPRS1, EIF5, HMGCS2, NDUFA12, RPL14, TAGLN, ACSF2, MRPS33, STMN1, SULT1B1, UBE2V1, SNRPE, ALDH2, H1-4, CGN, TOLLIP, HNRNPH1, TFAM, GOLGB1, EEF1B2, EPX, MAPK1IP1L, PGK1, EIF3A, EIF4A3, RTCB, CMC1, PDCD5, TALDO1, CDC37, RPS23, HCFC1, PSMD6, ACBD3, RAB14, MAPRE1, COX5B, HIBADH, ALDOC, MYH14, NONO, AHCY, FLNA, SELENBP1, QDPR, CC2D1A, GSR, LMO7, PSMD11, ARPC5, TUBB4B, TAGLN2, PDCD6IP, CTSD, SET, HADHB, H1-3, CHMP2A, HP, HDGF, CALD1, PABPN1, LUZP1, NDUFS1, RPS12, RPL30, RPS4X, IDH3A, MAP7, EPS8L3, COX5A, CTTN, CPSF6, RPS3
